Paper: PMC11744815
Gene lists read by software from the paper's tables and supplementary files (Rummagene). Names were converted to human gene symbols, whatever the organism studied; row order is not kept.

Column: SC-016-D4SC08001G-s001.pdf-1-AN_2
Genes (9): C2, C7, C5, C9, C4A, SUPT20H, C6, C12orf57, C3
